Paper: PMC4907106
Gene lists read by software from the paper's tables and supplementary files (Rummagene). Names were converted to human gene symbols, whatever the organism studied; row order is not kept.

Column: etm-12-01-0257.nxml--Network_motif
Caption: including the motif consisting of USF1 and USF2 and zinc finger protein 507 (ZNF507; **Table I**)  Top 20 three-gene network motifsGene 3USF1H3F3BTRIB1HIST1H2AENFYBGTF2BCEBPBZFAND5BAT3CFLARCREB1EIF5RAD21SGK1
Genes (14): CTCF DRC9 ETS1 GATA2 NR3C1 RAD23B SGK1 SMARCA4 SMC3 TAF1 TBP TCF12 TRIB1 USF2

Column: etm-12-01-0257.nxml--Unnamed_2
Genes (16): CEBPB CSNK2B EIF3D EIF4G2 FADD FOXO3 H3-3B MAP2K1 MAX SDE2 SMARCA4 SMARCB1 SP1 TAF1 UBB ZNF507

Column: etm-12-01-0257.nxml--Unnamed_3
Genes (14): BAG6 CEBPB CFLAR CREB1 EIF5 GTF2B H2AC8 H3-3B NFYB RAD21 SGK1 TRIB1 USF1 ZFAND5
